Source: Rummagene, which extracts columns of genes from supplementary tables. Genes are given as human symbols even where the study used another organism, and not in the table's order.

Genes (79): ABLIM3 ACAA2 ACO2 ACSF2 ACSS1 ACVR1C ADCY5 AGT AHCYL1 AIFM1 ALAS1 ALPK2 ANKRD9 ATP1A2 ATP5F1B AUH BAG1 BOLA3 CDK15 CHRNA9 CKMT1A CKMT1B CKMT2 COQ9 COX5A COX5B COX6A1 COX7A2 COX7B CYP11A1 CYP1A1 DECR1 DHRS11 ESRRA FABP3 FGR GHITM GOT1 HYAL1 INAFM1 KRT81 LPIN3 MACIR MACROD1 MALL MDH1 MECR MIPEP MTFP1 MYOM1 NDRG2 NDUFA8 NDUFB9 PM20D1 PPP2R5A PRDX2 PRSS3 PYGM RDH13 REEP6 RILP SDHB SGK2 SLC25A20 SLC25A42 SLC29A4 SLC6A17 SUCLA2 SUCLG1 TP53INP2 TRIM16 UBE2C UCP1 UQCR10 UQCRC1 UQCRC2 UQCRFS1 WASF3 ZNF20
Column: 41467_2021_27190_MOESM4_ESM.xlsx-Fig_6a_c_f-Deseq2_LRT_padj_0_1_F_C_1_3

Paper: PMC8626495
